Paper: PMC7264243
Gene lists read by software from the paper's tables and supplementary files (Rummagene). Names were converted to human gene symbols, whatever the organism studied; row order is not kept.

Column: 41421_2020_Article_166.nxml--S_cerevisiae
Caption: mature to autolysosomes so that the contents with the inner membranes are degraded (Fig. **1**)  Homologs of autophagy-related genesULK2WIPI2ATG9L2LC3BATG4CATG2B
Genes (12): RB1CC1, ATG3, ATG101, ATG14, PIK3C3, ATG5, ATG7, ATG10, ATG4A, PIK3R4, ATG13, ATG12

Column: 41421_2020_Article_166.nxml--Mammals
Caption: mature to autolysosomes so that the contents with the inner membranes are degraded (Fig. **1**)  Homologs of autophagy-related genesULK2WIPI2ATG9L2LC3BATG4CATG2B
Genes (7): WIPI1, UVRAG, PIK3C3, ATG4B, ULK1, MAP1LC3A, ATG2A

Column: 41421_2020_Article_166.nxml--Unnamed_3
Caption: mature to autolysosomes so that the contents with the inner membranes are degraded (Fig. **1**)  Homologs of autophagy-related genesULK2WIPI2ATG9L2LC3BATG4CATG2B
Genes (5): ATG2B, MAP1LC3B, ULK2, ATG4C, WIPI2
